Paper: PMC6218776
Source: Rummagene, which extracts columns of genes from supplementary tables. Genes are given as human symbols even where the study used another organism, and not in the table's order.

Column: jcav09p4058.nxml--Gene_name
Caption: The ten genes (BRCA1, BRCA2, CSMD3, FAT3, HMCN1, MUC16, RYR2, TP**5**)  Gene mutation status in serous ovarian cancer according to the autophagy-related signatureBRCA1no mutationBRCA2BRCA1/2CSMD3FAT3HMCN1MUC16RYR2TP53TTNUSH2A
Genes (12): BLOC1S1, CD93, CDKN1B, FGF7, IL24, NRG4, PDK4, PEX3, PRKG1, SIRT2, SLC22A3, WDR45B

Column: jcav09p4058.nxml--Characteristics
Genes (10): BRCA1, BRCA2, CSMD3, FAT3, HMCN1, MUC16, RYR2, TP53, TTN, USH2A
